Paper: PMC6671969
Gene lists read by software from the paper's tables and supplementary files (Rummagene). Names were converted to human gene symbols, whatever the organism studied; row order is not kept.

Column: 41467_2019_11431_MOESM5_ESM.xlsx-Supplementary_Data_1-Human_gene
Caption: male mice for heterozygous and/or homozygous or hemizygous mutations (Supplementary Notes), as well as **1**  Supplementary Data 1
Genes (1208): ZC3HC1 GPATCH1 BRD7 USHBP1 ENC1 FZD6 ADAP1 DDX56 RIPK4 SEC22B CDC50A MIGA2 MAPDA ZMYND11 ATP2B2 DNAH17 RETREG3 CHTOP TEPSIN HDAC8 TMOD1 CCL22 MELK CMIP DDX27 NUTM1 SAG TRMT10A VRK1 DEPTOR CABP1 MARCHF5 CFAP53 TMEM126A CHMP6 LTAP1 YWHAE NCF2 BNIP2 SLC52A3 HECW2 CFAP36 WFIKKN2 CBX6 TM9SF4 ID2 C14orf119 ADAMTS19 IL18RAP ESPN USP42 RTF1 SLCO2B1 PLS3 SNX5 BLZF1 EEF1AKMT1 SIRT3 BBS2 TRPC4AP DDAH1 UBE2T CYFIP1 KAZN ADCY2 DUSP1 CDK5RAP2 SUPT3H IFT140 FBF1 JOSD1 TRMO IRAG2 TMEM74B WDTC1 SSC5D KIFAP3 DSCC1 SFXN3 FBXL7 CIBAR1 TENT5C ZNF184 TNIK ARHGEF38 ALDH18A1 NPAT ZNF182 MGAT4C GLDC INPP1 TRIM56 DUSP4 RBM14 GIMAP6 PRMT8 STOM RARS1 OSTN NUP85 KLHL18 RALA UBAP1 ZP1 TATDN3 CIMIP2C KCNH4 DCTN5 LHFPL7 SLC35F1 RNASEH2B IDE PITRM1 CXCR1 NME4 DCN FRMD7 FNIP2 TGM3 TSKS KLC2 UMODL1 OPTN DLG2 CC2D1B G3BP2 GALNTL5 OGFOD1 CTNNAL1 CSMD1 ABHD5 CDH1 AMOTL1 RAD18 CD96 SERINC3 PDXK PEPD TBC1D22A ZNF496 MYO6 CAPZB MCPH1 SLC35F6 GARIN3 CRIP1 KLHL21 SLC1A4 CADM1 BARHL1 SLC25A43 AGO1 ARHGAP30 FGFBP1 SFPQ TMEM98 USP44 VSIG10 GRB7 POLR3G ZRANB1 DAP NEK3 DCDC2C PDIA4 GIT2 PLD5 DUSP3 CAMSAP3 ERP44 PRMT3 ART4 CXCR2 TNFSF18 DUOXA2 LRPPRC PDCD2 CDC6 TMEM127 LIX1L AMZ2 FKBP3 KAT2B TRIM66 TUT4 HIRA CATSPERE ANKS6 PPP1R42 PHGDH AGAP1 LEPROT NAT10 ERMAP MYL12B SPACA9 MTA1 SLU7 LSM14B SSBP1 CARMIL1 GBA2 RBM47 CARD9 FYN ARHGEF7 CYB561 LRIG1 FCHO2 LZTS1 MFSD2B NELFE BRD8 ANXA9 CASP12 MST1 PIK3CB NHERF4 PRKCZ DIP2B TRIM65 OS9 SESN3 SPARC MRM1 VWA5B1 JMJD7 ADCY3 BDH2 ABCB6 CNOT4 DNAJC8 ARSG SNAPC4 ZNF664 POLR2F AMFR KIF24 PLEKHM2 CCDC24 USP15 CRLF3 EGFR PABPC4 PUS7L S100B VAMP3 YIPF7 ARPC1B NINJ2 KLK5 GMNC NKIRAS2 DLG3 PALM PHF8 NF1 CPT2 USP37 C13orf46 UBXN10 SLC38A10 SLX4IP CORO1C NBEAL1 SNX8 LRBA STARD13 C5orf52 TTLL4 STK32A CALCOCO2 SCIMP RPIA NHLRC2 TCF4 CRYAB FERRY3 RREB1 IDO1 TTLL11 PSAT1 GTF2A1 INTS9 PEAR1 MYO10 PIK3CG CCDC77 DDHD1 ALPK1 GBE1 MED22 YDJC AFF3 REN ELL2 TMEM42 RBBP7 GDPD2 NIPA1 SAR1B IFNAR1 MRPS5 FIGNL1 CCDC106 KAT14 GALNT18 HERC1 KRT76 USP21 NAAA B9D2 FBXO47 UPK1B MAP3K1 CHD9 COMMD10 MEDAG TRMT2A DCTN1 PLIN2 PLEKHF1 IFNLR1 FADS3 NADK2 ADGRB1 PRPSAP2 ARHGAP17 CEP41 SDHC PLA2G6 SENP6 KIF21B PTH1R MACROD1 MYBPHL ALDH3B1 BAP1 SMG1 DLGAP4 VCF1 GOLM2 CCDC127 PLXNA2 PHF7 TEAD3 ANKRD13D KDM4C MMS22L C10orf90 FLVCR2 SEL1L RIMBP2 PUS10 TMEM9 VPS13A TUFT1 EXO5 ABCD1 IGSF6 CMBL USP13 PLXNB3 POP4 BEGAIN TRIM25 DAAM2 LEO1 PTPRD DCUN1D3 CNTN6 PIGF ARID2 RHOXF1 PDZD8 SETMAR ZNF791 ACSL4 CDYL TREM1 KIAA1143 BAZ2B ISG20 ATP11A MYT1L MYL3 KERA ANKRD6 HRNR UBE3B SPATA25 PXYLP1 MTA3 CAMKMT PTGES2 INTS2 PRMT2 JARID2 MKS1 EHBP1L1 ASTE1 CD160 RAB29 NSUN2 FDFT1 TEX38 CYBA DCX SIRT2 RNASEH2C CCDC6 SAP130 DACT3 LMNA IL1R2 PFN1 ANKS1B NACC2 GRIN1 NCAPH DYNLRB1 MINAR2 RPN2 LSM11 FES CORO6 MYL10 MTFMT ZNF365 DUSP5 USP20 FAM194C DFFB GSK3A NXN IRF7 FGGY COQ9 FAM107B SCO1 SLAMF9 RARS2 SMYD3 ABTB3 SCN4B SEH1L EXOC3L2 TRUB2 MTRF1L BPIFB1 MLEC NRDE2 LPCAT3 SMIM1 TAPBPL HM13 ATXN10 MTSS2 CC2D2A SYNJ2 TRAM2 FANCI VPS72 TRIM29 MYH9 TCEAL9 DHCR24 EML1 CRB2 SOCS7 SH3PXD2A POLR1E OSBPL3 IL27 EDC4 GFM1 ARL4D RAB17 UCK1 EFNA1 BGN PLXNB2 BCLAF3 UFL1 SYT16 FRYL PHF20 OSBPL9 SPINK14 AP4E1 XXYLT1 KCNE2 PRMT7 KCNIP4 FUT2 EZH2 LTBP1 COQ4 MROH9 WHRN DDX51 HBS1L SRSF7 SUPT5H DHODH ERLIN2 CD300LG GRM8 ZFYVE28 EIF2B2 ORC3 TK1 PVR BTNL2 SLC5A6 MCF2L SLC16A4 NBEAL2 GDAP2 FUT8 TIMELESS ALDH16A1 UBE2D1 BPIFA3 C8G ADAR SNX31 TMEM37 CYBC1 SMG9 BPGM SLC30A8 KIF18B DDX23 IZUMO1R KIF3B RBSN MATN1 ALDH1B1 ASXL1 ZZZ3 THEMIS2 ADAMTS3 AKAP9 DEF6 WRAP53 ACTL10 C1orf174 SSR2 CBX5 GCLC KLHL26 OGDH COL4A2 GLO1 GAS2L2 CELF4 TRAF3IP3 TSFM MYO7A DSC2 MTHFD1L ADCY9 CLIC3 ACBD5 CFAP410 KIFBP SUPV3L1 HMX3 MOSPD1 BACH2 PCDH15 KLHL30 RCOR2 MIS18BP1 INTS11 STXBP4 WDR47 DIP2A PIERCE1 CPAP DAPK2 BRDT USP3 USP30 STARD5 PRXL2B LDLRAD4 SMPD4 DCLK1 GNB3 XBP1 CELF2 PITX1 AP2A2 MPG CENPL DPH2 RALGAPB TADA2A MATN4 DHPS CDKAL1 KDM4B APOO SKIDA1 LDHB RUNDC1 NHERF2 EHMT1 SLC25A21 HDAC3 DENR ABHD16A DDX42 DONSON AGPAT3 EHD1 ENDOU INTS12 TRPS1 PLBD1 PPP2R2B SRSF4 LRMDA RWDD1 JMJD1C TTLL10 BHLHE40 NDUFS3 GPC6 COX6A1 ESCO2 PPP5C NACAD CIT SQLE TFF1 ACER1 UBA2 ETV3 RAB15 YIPF1 ZSCAN10 GLYATL3 SRC ITLN1 MYRFL SLC41A3 CYP4F3 USP4 CTCF FARP2 MBL2 GPRC5B MYSM1 CHD7 RFTN2 CBX1 PIAS2 CGRRF1 TRAF2 NHP2 ZNF879 ACTR6 CAPN11 RAPGEFL1 SEC23A SCAF11 PEX3 LDHA SEC24A ARPC3 SLC25A4 EXOSC9 CDH23 FRRS1 DMGDH SGMS1 CIRSR RHBDF2 C19orf67 POLD3 TCHP TPI1 IRF5 SNIP1 GRXCR1 LPXN ILDR1 RASGRP4 GPC5 TET1 NECAB2 TCF7L1 STARD6 RBMX FHIP1A ZNF367 PNPO DEFB126 TMEM165 MAN2B2 RAB21 NGRN IRAK1 MYO5A CYP20A1 PWP1 ACTN4 PRAF2 MEP1A SPOPL FARSA PLEKHG1 RSAD1 LRRK2 ARMH3 ASPM ATP8B2 GBP5 COG2 RALGPS2 CTR9 OARD1 ARPC2 DUSP26 TRIM17 BOLA3 FTO RNF157 DENND1B VANGL1 GDA CRIM1 RBAK ATG16L2 NEK9 TUBA3C OAZ1 SGSM1 KPTN CAND2 ANKRD13A PNPT1 CMTM4 TRAFD1 NFYA MAB21L4 CEP120 ARID4A ADGRD1 DENND1C UBASH3A LMNB1 IKBKB MAPK10 CPSF3 DYNC1I2 MYO9A GLG1 PFKFB4 SRRM4 MDN1 MTMR1 DPH6 RPAP2 ADPGK RIDA SULT1C3 TIAL1 PBDC1 MICU2 PIGL C12orf43 STAU2 RHOT1 APIP CREB3L1 IDO2 XKRX WAC LONRF3 CEP250 SH3BP4 MFRP DOP1B KDM7A PLD3 SLC44A5 GPR35 VIRMA TPD52L2 FKBP7 SMYD2 CHST11 CHKA PPP3CA EZR LRRC8D LAPTM5 PLA2G2C SIK3 INAVA ZNF341 RPGRIP1L BBX SMC3 IGSF8 CIAO2A STX8 OTUD7B ABHD14A MRAP2 SLC25A29 CMTM6 MKRN2 AUTS2 CERT1 WDR3 POLB ANXA6 PCED1A DHRS7C METRNL RNF125 ARHGAP22 ELAC2 PPP1CC ARMC7 USP24 LAMC3 TMEM18 PSPH TRIM6 FBXO33 C19orf81 PPIL3 WNT3 CLDN16 MGST3 TRAPPC9 TMEM260 IL23R RAB5C NATD1 GYS2 KLHL42 TMCO2 GBF1 USP5 WBP2 HTRA3 L3MBTL2 NR0B1 MED19 SCN3B ZC3H14 LZTR1 SETDB1 GMNN CCDC137 TMC3 EARS2 HPF1 SH2D5 DDX55 VWA3A RNF138 UEVLD MAMSTR SLC9A8 C12orf71 TIGAR COPG1 USP19 PFKL TNFAIP1 RASAL2 CFAP61 LRRC23 TMC6 TMEM185A MBTD1 GPR107 RBM33 TCERG1L COL24A1 DIPK1A HOMEZ AKT2 TOP3B DBN1 EMCN LNX2 ARRDC5 CCDC159 KLK6 FGD4 PTHLH IRF1 ATP5F1E ANKRD9 C6orf58 PRMT1 HSP90AA1 DNPEP WDR89 SYMPK ABCA4 KLF17 USP11 DCDC2B IL17RE SLC25A30 GTPBP3 TRAF6 PDS5B DENND4C CRLS1 SYTL1 RALB POLR3F DCTN4 USP51 TIMMDC1 MAST2 SETD4 BAZ1B DHX35 MANEAL MSL1 COG6 PITPNM1 DHRS2 RHOBTB3 MAGI2 FXYD3 TRIM45 SLC25A28 MRNIP RNF114 USH1C CDH19 ELMO1 EIF3H PTH GPBP1L1 CDCA8 ROPN1L TWF1 CNTFR ATG16L1 SPTBN1 GLE1 NUDT12 AMPD3 KIF13B TMPRSS15 ATP5F1A RAPH1 SETD5 SLC66A3 CSNK1G3 MYO15A ELP1 SMYD5 ELAPOR2 DEFB135 NOM1 RNF10 GSTO2 WNT16 CCDC122 HMGXB3 RTBDN EIF4E3 ATXN3L CDK14 VPREB3 ANO10 ICAM5 TTC39B STAP1 LMNB2 CNBD1 SUPT7L MECR MYD88 BIN2 GAP43 CEP72 MAPK1 DCBLD2 CRACDL EPCIP MBD1 SNAP47 DNASE1L2 CCDC160 CNOT9 CTTNBP2 ATP5IF1 PABIR3 VXN RSPO4 AGBL5 CATIP PRMT5 EPC1 SLC5A7 EXOC3 KRT7 SECISBP2 DHX33 EPC2 PRUNE2 NMRK1 MRPS21 LPAR5 CNOT6 NSMF STK39 ARAP2 SLC38A2 GPR152 FAM13A SYT1 SMS ARHGEF1 BPNT2 SMYD4 AICDA HAO2 TRIM8 YPEL4 ARVCF ELK4 STARD8 ARHGAP18 IL22RA1 CBX7 CCDC134 PLET1 MSMO1 SH3BGRL3 DOT1L PDK3 SELENOW GTF3C5 ZMYND8 MED23 ORC1 KDM5B ZRANB2 MAU2 URI1 MATN3 SLC5A2 OAF ZSCAN2 SLC20A2 PRSS53 HIBADH AGO3 ADAM17 CCDC69 NFKBIL1 PTH2R SLITRK4 ZNF106 TGM6 RHOU APPL2 ST18 DRC5 CYFIP2 RGCC NAGA AP4M1 SEPTIN10 NRBP1 ZNF394 CLK1 RIPPLY3 UPB1 VPS53 ESCO1 NCAPD2 DLK1 GRB2 LARS1 PACSIN3 CNIH3 MYH14 DMXL2 CMTM5 PIP5K1C PABPN1L APOE DYNLRB2 IFI27 CAPZA2 HAPLN4 DLG4 TCF7L2 ZCCHC14 XTBD1 FBXO7 DYNLL1 CLPP CISH GNL3 SLC16A6 CCDC18 GLT8D2 ABHD17A ARHGAP25 ANKS4B MTOR LSM10 PRRC2B ATPAF2 NFKB1 GRIN2A KDM8 PRKAB1 SMARCAL1 SELENOK IFT25 MINDY1 TCP11 ZNF287 ZNF408 PRRG2 USP33 CYP2R1 OXR1 MAD2L2 EVI5 SEC16B DPY30 REPIN1 IL6R SNF8 SGO1 CAPRIN2 ADPRS ASXL3 UNK METTL24 GMDS HERC3 PGAP2 FUNDC1 TGFB1I1 CYP11A1 LRRC71 ANP32E KCNV2 RUFY2 CRIP2 XPNPEP1 SLC16A2 LYPLAL1 OTUD6B SLX4 BIVM PABPC1L MYH7B BRD2 CDS2 SQSTM1 SPNS2 ACOT6 ABTB2 CFAP44 APOOL TRRAP GRSF1 PHTF2 ENTPD6 FAM163A DARS2 ZNF239 DNMT3A KMT5B EPS15 SLC25A20 ZBED8 TOMM20L POLG2 PDLIM1 KRT79 WDR37 RASSF1 C10orf120 TRIM21 ARID1B SLC35D4 NINL USP22 AHCYL1 NUBPL BRPF3 OTUB2 ATP5PB PDZK1

Column: 41467_2019_11431_MOESM5_ESM.xlsx-Supplementary_Data_1-Human_Ensembl_ID
Caption: male mice for heterozygous and/or homozygous or hemizygous mutations (Supplementary Notes), as well as **1**  Supplementary Data 1
Genes (1206): FZD6 CD300LG LZTR1 ARHGAP17 SIRT3 TRAM2 LIX1L DNAH17 CLIC3 EDC4 EPS15 ADCY3 ACER1 TGFB1I1 PFN1 ZCCHC14 CARD9 MRM1 DMXL2 MYT1L DCBLD2 DUSP4 GPR152 PIGL NEK3 LPXN ZNF184 KIF24 PCDH15 DLG4 USP4 SYT1 HAO2 MMS22L SUPT3H NFYA RAB21 GPC5 ATP11A SNF8 WDR37 CALCOCO2 SKIDA1 RHOT1 MED23 BRD7 SCN3B VXN NRBP1 OTUD6B CAND2 PDS5B PLIN2 SLC25A30 SCAF11 MYO9A ABTB3 MTMR1 SH3PXD2A ARID1B AUTS2 WDR89 MYL12B TNFSF18 MTHFD1L LDLRAD4 PDXK RNASEH2C UEVLD POLR3F HSP90AA1 TRIM6 SUPV3L1 DENR CSMD1 KIAA1143 IFT25 GAP43 SNX31 OAF MSMO1 DUSP26 CLPP TRIM21 UBE2D1 RTBDN VAMP3 SYT16 KDM7A ESCO2 ELAPOR2 RCOR2 LRRC8D CBX6 VPREB3 PBDC1 PFKL PLS3 PTH2R IL18RAP ELK4 TUFT1 DNPEP USP44 LMNB1 METRNL MYO15A CLK1 KLF17 PABIR3 ZC3HC1 XNDC1N ERMAP CERT1 ALDH16A1 HDAC3 HIBADH ABHD17A SYNJ2 PLBD1 FES TIGAR LSM11 FERRY3 PRRG2 NCAPD2 HM13 GARIN3 TIMELESS ESCO1 RNASEH2B SULT1C3 NGRN TMEM98 GPATCH1 NSMF CCDC69 RBM14 GPRC5B USP11 CHD9 THEMIS2 OSBPL9 TRIM65 CBLIF EVI5 POLB CNOT6 YDJC SLC35F1 NINL FDFT1 ENTPD6 SAP130 AGO1 OGFOD1 ANO10 KRT7 GNB3 TRRAP MFRP TREM1 ABTB2 TNFAIP1 TPD52L2 DDHD1 VPS72 MST1 DOP1B HERC1 RPAP2 LSM10 MTRF1L VPS53 TRAF6 EXOC3L2 AMPD3 SCN4B RIPPLY3 SLC16A4 ZNF367 DLG2 GDA DLK1 MTFMT CYP2R1 CRLF3 RHOXF1 CCL22 ORC1 TOP3B NECAB2 MAPK10 CYB561 PPP1CC PWP1 CRIP1 SIK3 EXOSC9 GRXCR1 PHF20 LRBA ARPC1B MTOR CRIP2 MYBPHL MYO7A LRRK2 MRAP2 IFNAR1 PRPSAP2 DYNLRB2 ARID4A CYBC1 XPNPEP1 DIPK1A HIRA TTLL11 COG6 GDPD2 PIAS2 GPR35 ASXL1 DCDC2C WFIKKN2 SETDB1 IRAK1 CNTN6 ZNF239 ATP5F1A NR0B1 DONSON VANGL1 POLR2F MIGA2 CAPZA2 GLG1 SYMPK SLCO2B1 ENDOU MEP1A ARVCF PSAT1 TRMT2A REPIN1 TCERG1L DAPK2 SLC5A7 MED22 DDX42 TRAFD1 RALA MBL2 STAP1 TWF1 PLA2G2C ARHGEF38 DSC2 ACOT6 IRF5 IGSF8 GRM8 IZUMO1R MATN4 GLE1 SETMAR MSL1 RNF138 RGCC RAB17 PLET1 RIMBP2 ARHGAP18 DEPTOR ZC3H14 MANEAL FBXO33 RALGAPB PVR SFXN3 TRPC4AP STOM FKBP7 EPCIP CCDC134 UPK1B USP21 CD160 CENPL CRB2 DMGDH EEF1AKMT1 BNIP2 MYH9 CARMIL1 ANKS6 COG2 CC2D1B SMYD5 RHBDF2 CEP72 CNOT9 DUOXA2 SLC16A6 SH3BP4 CDS2 CHD7 DPH2 GYS2 LSM14B SPNS2 RBSN IL17RE AKAP9 ZP1 C6orf58 EZR DENND1B SNIP1 GPBP1L1 GTPBP3 USH1C NEK9 VIRMA ELAC2 GNL3 TGM3 TRPS1 ZNF394 CELF2 TTLL4 AGO3 MRPS5 USP15 PLEKHM2 INTS11 CCDC127 KCNV2 LRPPRC FBF1 PITX1 DUSP5 ZMYND11 JOSD1 CABP1 DHODH LAPTM5 WDTC1 TMEM260 DARS2 YIPF7 RSAD1 SPACA9 ANXA9 OAZ1 KIF3B SGMS1 RALB RARS1 CCDC106 SNAPC4 STK32A ACSL4 SLC44A5 MATN3 PSPH OTUD7B FYN FUT2 LTAP1 SLC38A2 NUTM1 SYTL1 BAZ1B CIAO2A FBXO7 MTSS2 CYBA PRKAB1 FARP2 SLC9A8 DCN ABHD16A SPOPL MPG URI1 ZFYVE28 RIDA ANKS4B RBMX UBXN10 SLC25A28 FUT8 CBX5 CCDC159 LDHA ASPM IRF7 DYNLL1 LMNB2 CYFIP1 HPF1 VRK1 ZZZ3 SEC23A C13orf46 PDK3 ZNF287 RNF157 C1orf174 CNOT4 TUBA3C KIF13B ATPAF2 FHIP1A MINDY1 ARSG MECR AMOTL1 ABCA4 GPC6 TATDN3 USP37 PIERCE1 DNAJC8 EIF3H OTUB2 CCDC77 MGST3 TMEM42 AMZ2 PRSS53 NUP85 PTHLH LNX2 STX8 NKIRAS2 USP5 CEP120 KAZN ATXN3L NHERF2 STARD5 DSCC1 VSIG10 ISG20 TMEM127 GBE1 MAPDA COQ4 NHLRC2 ERLIN2 LEPROT ANKRD13A MAU2 RBM47 TMEM9 RAPH1 TRAPPC9 TAPBPL GCLC WRAP53 MAST2 CAPRIN2 BRPF3 RHOBTB3 BTNL2 FKBP3 WHRN GDAP2 KLC2 TMEM74B FAM194C PIK3CG RASSF1 DYNLRB1 RBAK PABPC4 MEDAG SLC25A21 RETREG3 PLA2G6 INPP1 ATP8B2 SELENOW ARMH3 WNT16 PNPT1 KIF21B NDUFS3 PLXNB2 KLHL18 CDH1 DCTN5 ERP44 FBXO47 NIPA1 ARHGAP25 SLC30A8 MARCHF5 DACT3 NCAPH OARD1 SGSM1 USP3 TRIM17 UBASH3A MAGI2 SPINK14 ITLN1 OPTN AKT2 ADAR RTF1 PTH1R MYRFL PLXNA2 TRUB2 TMC6 UBE3B NBEAL2 CRIM1 NAGA C10orf120 CHST11 IRAG2 TRIM45 GOLM2 SMYD2 FAM107B SEH1L HERC3 PEAR1 YPEL4 DDX27 NHP2 CXCR1 DFFB PRMT7 MBD1 ZNF879 RNF10 CAMSAP3 GLDC NAT10 MCF2L C14orf119 CDC50A SSBP1 MATN1 RHOU LTBP1 RAB29 CXCR2 DCTN1 ARRDC5 NUBPL MYH14 REN NF1 ADCY9 SGO1 GMDS IL6R IDO2 BRDT CORO1C SAG ART4 OSBPL3 OSTN SENP6 IDO1 PHF7 ADGRB1 ATP5PB BIVM LHFPL7 CELF4 BPIFB1 SLITRK4 CCDC137 CHKA POLR1E TET1 WDR3 TK1 ABCB6 JMJD1C PRXL2B TBC1D22A SSR2 EZH2 ZBED8 GBP5 TMC3 COMMD10 CCDC122 XBP1 ADAMTS19 GRB7 EHD1 SCIMP MKRN2 CTNNAL1 ZNF106 KDM4B RNF125 MLEC IFI27 PRMT5 FUNDC1 SNAP47 DENND4C CGRRF1 ROPN1L TSKS ENC1 MACROD1 BPNT2 CTCF UFL1 USP51 ANKRD9 ARAP2 MTA1 TCHP PIP5K1C HBS1L ARPC3 CHMP6 GLT8D2 CFAP36 KDM5B SOCS7 SLX4IP APIP CRLS1 KLK5 CNTFR CIMIP2C EXOC3 L3MBTL2 INTS2 ATP5IF1 MBTD1 STARD8 DLG3 BEGAIN CYP4F3 USP22 SPATA25 NCF2 MIS18BP1 SAR1B CDCA8 APOO MAB21L4 MAP3K1 PTPRD SUPT7L BPIFA3 ALPK1 RASGRP4 CBX7 USP19 CMBL CORO6 KCNH4 CYP20A1 POLR3G OGDH EIF2B2 LONRF3 GBA2 SH2D5 LRMDA SSC5D CNBD1 MROH9 ARHGEF7 DCLK1 TRIM66 ATP5F1E KLHL30 CSNK1G3 HECW2 STXBP4 HMX3 POLG2 FRRS1 LMNA OXR1 MYL3 ETV3 STARD13 AFF3 PNPO CCDC18 DDX51 XTBD1 FNIP2 DHX33 RNF114 TMEM18 MDN1 AGAP1 FIGNL1 RPIA ADAP1 DDAH1 SEC22B KLHL21 BACH2 SELENOK SCO1 NAAA FAM13A DEF6 XXYLT1 ICAM5 GRSF1 TMPRSS15 ZNF365 SEL1L SRC BGN NINJ2 SLC35D4 C5orf52 BAP1 ZSCAN2 COL4A2 CTTNBP2 EMCN SETD5 UBE2T TCF7L2 ARID2 NUDT12 NHERF4 LRRC71 DDX23 ABHD5 TMEM126A CAPN11 UCK1 PPP3CA GSK3A CHTOP GALNTL5 ARHGAP30 EGFR MELK CATSPERE TRIM29 PTGES2 OS9 DNMT3A DAAM2 TM9SF4 USP13 GRIN1 HAPLN4 UPB1 DHRS2 YIPF1 FANCI ANXA6 IFNLR1 ARPC2 CMIP ADPRS GBF1 TEAD3 YWHAE TADA2A MGAT4C CISH FGFBP1 ASXL3 SLAMF9 CIBAR1 LYPLAL1 USP42 DCTN4 WDR47 NRDE2 CCDC24 UBA2 MYO6 ZNF341 AP2A2 C19orf81 KDM8 USP20 ARL4D ARHGEF1 RPN2 PHF8 PLEKHF1 PDZK1 CRYAB SRSF7 TCF7L1 PPP1R42 RWDD1 SMG1 DPY30 FRYL IFT140 PUS10 TUT4 MINAR2 APOOL ADAM17 KCNE2 CIRSR BHLHE40 TCP11 FLVCR2 RASAL2 SRRM4 SLX4 SPARC PLEKHG1 PPP5C MYH7B MAMSTR LPAR5 DIP2A KPTN CDC6 MYO10 FARSA UMODL1 ZRANB1 SLU7 CMTM6 GIMAP6 SPTBN1 IGSF6 LEO1 PGAP2 ZNF408 SLC25A29 CTR9 TENT5C CFAP53 HRNR BDH2 ELL2 C12orf43 MFSD2B NADK2 SEC16B SDHC GPR107 WNT3 UNK DBN1 WAC JARID2 RUNDC1 ZSCAN10 MAN2B2 SNX5 CCDC6 KMT5B VWA3A ANKS1B EHMT1 SMPD4 DDX55 BRD2 ZRANB2 USP30 PHGDH DHX35 CYFIP2 KRT79 EML1 PIK3CB TGM6 TEX38 DIP2B RFTN2 KCNIP4 C12orf71 MYL10 INTS9 MICU2 LRIG1 BPGM PRUNE2 MAD2L2 GRIN2A CIT LRRC23 PDZD8 G3BP2 BRD8 PACSIN3 TSFM RBM33 RAD18 TIAL1 CADM1 NPAT SMYD3 FAM163A NFKB1 TFF1 MKS1 GLYATL3 NACAD PITRM1 GSTO2 MYSM1 ZNF182 TMEM165 BBS2 RUFY2 DCUN1D3 UBAP1 GRB2 PLD3 NFKBIL1 AICDA ORC3 JMJD7 SRSF4 TCEAL9 IL23R GLO1 SH3BGRL3 AGPAT3 SLC1A4 ID2 RAB15 KLHL42 ILDR1 BLZF1 NBEAL1 LDHB C19orf67 CEP41 ATXN10 GTF3C5 PRKCZ SETD4 NSUN2 SLC38A10 FCHO2 DCDC2B SLC52A3 EPC2 ACBD5 COL24A1 ADAMTS3 ALDH1B1 KERA TMOD1 SECISBP2 CLDN16 BBX TRAF2 SLC5A6 DOT1L EFNA1 USP33 TRIM56 USHBP1 AP4M1 CBX1 PXYLP1 RIPK4 RALGPS2 KAT2B SFPQ TRMO KIF18B EXO5 SESN3 TRIM25 SLC25A20 POLD3 ARMC7 DEFB135 RPGRIP1L ALDH3B1 SMIM1 SUPT5H KLHL26 IKBKB HMGXB3 BCLAF3 TCF4 FBXL7 PRMT3 EARS2 DHPS IL22RA1 CEP250 STAU2 PDCD2 TOMM20L PIGF SEPTIN10 PDIA4 TNIK PABPC1L CPAP ATP2B2 SLC41A3 C10orf90 ELP1 IDE GFM1 TPI1 CDH23 CDYL MYD88 MTA3 DHCR24 LARS1 RREB1 ST18 BAZ2B ACTN4 DHRS7C XKRX CYP11A1 TTLL10 MRPS21 SLC66A3 CD96 NMRK1 CNIH3 MYO5A ASTE1 ACTR6 KLK6 FADS3 CREB3L1 CATIP CDKAL1 KIFBP CC2D2A METTL24 CFAP61 CAPZB SQLE NACC2 RARS2 CCDC160 MCPH1 GALNT18 PEPD PCED1A ZNF791 SMS ATG16L2 MOSPD1 GIT2 ZNF496 GTF2A1 SMG9 DNASE1L2 RBBP7 CDK14 AHCYL1 PDLIM1 RAB5C NXN PRMT2 COQ9 KDM4C DCX USP24 C8G KAT14 MRNIP SLC5A2 LZTS1 TTC39B SIRT2 NME4 CMTM5 CPT2 ZNF664 PTH HTRA3 PUS7L TMEM185A PHTF2 GAS2L2 ARHGAP22 TEPSIN ANKRD6 CFAP410 SQSTM1 DEFB126 WBP2 FXYD3 PRMT1 DUSP1 TRAF3IP3 SERINC3 MAPK1 GMNC NOM1 ALDH18A1 CFAP44 IRF1 ABHD14A FRMD7 SMARCAL1 LPCAT3 PABPN1L FGD4 FGGY GMNN STARD6 ESPN ABCD1 IL27 AP4E1 SLC20A2 ADGRD1 INTS12 ELMO1 RSPO4 CRACDL EIF4E3 SLC25A4 B9D2 DDX56 PITPNM1 PEX3 KRT76 DAP SNX8 NELFE AGBL5 PPIL3 ADCY2 VWA5B1 SEC24A PLD5 SLC16A2 TRIM8 SMYD4 KIFAP3 VPS13A ADPGK LAMC3 COX6A1 DENND1C PLXNB3 CDK5RAP2 DYNC1I2 PPP2R2B EPC1 CAMKMT S100B POP4 VCF1 MED19 FTO ATG16L1 STK39 CDH19 IL1R2 INAVA APPL2 TMEM37 TRMT10A PALM BOLA3 RAPGEFL1 PRMT8 SMC3 ZMYND8 PRAF2 TIMMDC1 COPG1 CMTM4 CPSF3 DPH6 APOE DUSP3 SLC25A43 BIN2 DRC5 PFKFB4 SLC35F6 ANP32E HDAC8 ANKRD13D EHBP1L1 DLGAP4 NATD1 TMCO2 AMFR BARHL1

Column: 41467_2019_11431_MOESM20_ESM.xlsx-Supplementary_Data_16-Gene
Caption: dissecting copy number variation regions associated with brain defects in neurodevelopmental cohorts (Supplementary Data **16**)  Supplementary Data 16
Genes (19): ADGRB1 SIK3 DBN1 CBX5 KAZN CTCF MANEAL TCF4 PTHLH SGMS1 HM13 AGO3 ARVCF GARIN3 TNFAIP1 MAP2K2 AKAP9 ABHD17A RHOT1

Column: 41467_2019_11431_MOESM19_ESM.xlsx-Supplementary_Data_15-Gene
Caption: co-occurring with brain malformations26, we identified an overlap of 30 NAP genes (Supplementary Data **15**)  Supplementary Data 15
Genes (30): CPAP DLG4 FERRY3 AUTS2 ZC3H14 TMEM165 PSPH DLG3 GTPBP3 GBA2 ASPM ADAR HERC1 LAMC3 CTCF DONSON CEP41 CDK5RAP2 KPTN TCF4 MCPH1 ORC1 CEP120 AP4M1 ANO10 AP4E1 EHMT1 DCX SLC16A2 SLC5A7
